Paper: PMC8598236
Gene lists read by software from the paper's tables and supplementary files (Rummagene). Names were converted to human gene symbols, whatever the organism studied; row order is not kept.

Column: elife-66721-supp3.xlsx-Supplementary_File_1_Table_2-Unnamed_3
Caption: possible interacting proteins, IQGAP1 was further studied (Figure 3A; Supplementary file 1 table 2; **Source data 2**)  Supplementary File 1 Table 2
Genes (10): DHX9 FLNA HNRNPU IARS1 IQGAP1 MATR3 NUCLEOLIN PARP1 PRKDC SMC3

Column: elife-66721-fig7-data2.xlsx-Figure_7-Differentially_expressed_genes_were_identified_from_RNA-seq_analysis_Figure_7K-M_based_on_the_threshold_below
Caption: *, p < 0.05; **, p < 0.01. See Figure 7—source data 1 and **Figure 7—source data 2**  Excel file containing quantitative data for Figure 7
Genes (197): ABCA10 ADAMTS3 ADORA1 AIF1 AKR1C4 AMT ANGPTL1 ANK3 ANXA3 ANXA8 APOBEC2 APOL3 APOM ARHGAP22 ASS1 ATP2C2 BATF BCL2L15 BICDL2 BTN3A2 C10orf95 C1orf210 C1orf54 C4B CA5B CALB2 CARD16 CASZ1 CBLC CCDC196 CD163L1 CDA CDH1 CDH3 CDHR5 CGN CHST2 CIMAP3 CITED1 CLDN2 CLMB CMKLR1 CNIH3 COL12A1 CPA4 CPQ CPXM2 CRB3 CRLF2 CSF1R CXCL5 DDIT4L DOC2B DPP4 DSG3 DTX4 ECM1 ELMO3 ELOVL7 EVA1A F3 F5 FANK1 FBP1 FEZ1 FGD5 FGF13 FLNC FOXJ1 FOXO1 GAS6 GGTLC3 GJB4 GPC1 GPR143 HBA2 HBEGF HCK HDAC4 HLA-DQB1 HLA-G HPGD HR HSD11B2 IL20RA IQANK1 IRF6 JUP KCNE3 KHK KISS1 KLK10 KLK11 KRT23 KRT5 KRT7 KRT80 LAMA3 LAMB3 LCK LCP2 LIMD2 LOXL4 LYPD3 LYZ MACC1 MAGED4 MAL2 MAP2K6 MARVELD3 MDFI MT1F MT1X MUC16 MYH14 MYLK2 MYO1D NAV3 NCF2 NEB NOXO1 NR4A1 NR4A2 NRG1 OCLN OTUB2 OVOL1 P2RY2 PCBP3 PCDH1 PHACTR3 PHOSPHO1 PI3 PITPNM3 PIWIL1 PLLP PNPLA3 POU2AF3 PPP1R14C PRAP1 PRDM1 PRSS21 PRSS8 PTHLH PTX3 RAB11FIP4 RBM3 REEP1 S100A14 S100A4 SACK1A SCEL SDCBP2 SELENOP SHROOM2 SLC17A9 SLC6A20 SLPI SMIM14 SMIM24 SOBP SPI1 SPINK5 ST14 STC1 SULT2B1 SYBU SYNGR1 TM4SF4 TMC4 TMEM125 TMEM163 TMEM238 TMEM265 TNFSF11 TNFSF15 TNFSF9 TNNC1 TRIM29 TSPAN1 TSPAN18 TSPAN2 TSPAN5 UBE2L6 UNC5B UPK2 VGLL1 VIL1 VILL VNN2 WFDC1 WFDC2 WNT10A WNT11 WNT2 WNT7A ZBED2

Column: elife-66721-fig7-data2.xlsx-Figure_7-Unnamed_3
Caption: *, p < 0.05; **, p < 0.01. See Figure 7—source data 1 and **Figure 7—source data 2**  Excel file containing quantitative data for Figure 7
Genes (200): ABCA10 ADAMTS3 ADORA1 AIF1 AKR1C4 AMT ANGPTL1 ANK3 ANXA3 ANXA8 APOBEC2 APOL3 APOM ARHGAP22 ASS1 ATP2C2 BATF BCL2L15 BICDL2 BTN3A2 C10orf95 C1orf210 C1orf54 C4B CA5B CALB2 CARD16 CASZ1 CBLC CCDC196 CD163L1 CDA CDH1 CDH3 CDHR5 CGN CHST2 CIMAP3 CITED1 CLDN2 CLMB CMKLR1 CNIH3 COL12A1 CPA4 CPQ CPXM2 CRB3 CRLF2 CSF1R CXCL5 DDIT4L DOC2B DPP4 DSG3 DTX4 ECM1 ELMO3 ELOVL7 EVA1A F3 F5 FANK1 FBP1 FEZ1 FGD5 FGF13 FLNC FOXJ1 FOXO1 GAS6 GGTLC3 GJB4 GPC1 GPR143 HBA2 HBEGF HCK HDAC4 HLA-DQA2 HLA-DQB1 HLA-DQB2 HLA-G HPGD HR HSD11B2 IL20RA IQANK1 IRF6 JUP KCNE3 KHK KISS1 KLK10 KLK11 KRT23 KRT5 KRT7 KRT80 LAMA3 LAMB3 LCK LCP2 LIMD2 LOXL4 LYPD3 LYZ MACC1 MAGED4 MAL2 MAP2K6 MARVELD3 MDFI MT1F MT1X MUC16 MYH14 MYLK2 MYO1D NAV3 NCF2 NEB NOXO1 NR4A1 NR4A2 NRG1 OCLN OTUB2 OVOL1 P2RY2 PCBP3 PCDH1 PHACTR3 PHOSPHO1 PI3 PITPNM3 PIWIL1 PLLP PNPLA3 POU2AF3 PPP1R14C PRAP1 PRDM1 PRSS21 PRSS8 PSMB9 PTHLH PTX3 RAB11FIP4 RBM3 REEP1 S100A14 S100A4 SACK1A SCEL SDCBP2 SELENOP SHROOM2 SLC17A9 SLC6A20 SLPI SMIM14 SMIM24 SOBP SPI1 SPINK5 ST14 STC1 SULT2B1 SYBU SYNGR1 TM4SF4 TMC4 TMEM125 TMEM163 TMEM238 TMEM265 TNFSF11 TNFSF15 TNFSF9 TNNC1 TRIM29 TSPAN1 TSPAN18 TSPAN2 TSPAN5 UBE2L6 UNC5B UPK2 VGLL1 VIL1 VILL VNN2 WFDC1 WFDC2 WNT10A WNT11 WNT2 WNT7A ZBED2
